Source: Rummagene, which extracts columns of genes from supplementary tables. Genes are given as human symbols even where the study used another organism, and not in the table's order.

Genes (8): SCN3A, SCN4A, SCN5A, SCN2A, SCN10A, SCN8A, SCN1A, SCN9A
Column: v2.xml-Table_1-A_α_subunits

Genes (9): SCN11A, SCN9A, SCN2A, SCN3A, SCN4A, SCN5A, SCN1A, SCN8A, SCN10A
Column: v2.xml-Table_1-Unnamed_1

Paper: PMC3508774
